Paper: PMC6423721
Source: Rummagene, which extracts columns of genes from supplementary tables. Genes are given as human symbols even where the study used another organism, and not in the table's order.

Column: MSB-15-e8497-s007.xlsx-Dataset_EV5-Name
Caption: well (AUROC: DIABLO: average AUROC = 0.86; netDx: 0.96; accuracy: DIABLO: 90%, netDx 91.4%; **Dataset EV5**)  Dataset EV5  Click here for additional data file
Genes (60): E2F8 CENPI FOXM1 EAF2 STK10 SFRP1 KIT PGR ACY3 DEPDC1B MYBL2 LGMN TPX2 DOCK3 TCAP TCHH CCNB2 ITGB8 FGFR4 GTSE1 CENPA CDC20 POLQ CITED4 CTSH SPC25 RCL1 KRT13 BLM SP110 KIF2C CDCA8 CCNA2 PTTG1 CENPE NCAPH NUF2 ORMDL3 NDC80 CLSPN CDCA5 GUK1 MCM10 PDE6G CELSR2 UBE2C GEMIN4 GJB1 TTK MED28 CENPN GCH1 NKX2-2 SSR4 EXO1 BUB1 AURKB RLN2 CASP10 STARD3
